Paper: PMC11091138
Source: Rummagene, which extracts columns of genes from supplementary tables. Genes are given as human symbols even where the study used another organism, and not in the table's order.

Column: 41416_2024_2654_MOESM1_ESM.pdf-0-Gene
Genes (5): ACTB CDH1 DCC EDNRB PTGDR
